Gene lists read by software from the paper's tables and supplementary files (Rummagene). Names were converted to human gene symbols, whatever the organism studied; row order is not kept.

Genes (770): A1BG, ABCA6, ABCA8, ABHD14A, ABI3BP, ACTB, ACTG1, ADAM33, ADAMTS1, ADAMTS4, ADH1B, ADIRF, ADM, AEBP1, AGTR1, AHR, AKAP12, AKAP9, AKIRIN1, AKR1C1, AKR1C3, AMD1, ANGPTL1, ANGPTL2, ANGPTL5, ANKRD28, ANPEP, ANTXR1, ANXA11, ANXA2, AOPEP, AP1S2, APCDD1, APLP2, APOC1, APOD, APOE, APP, APRT, AQP1, ARF6, ARID5A, ARID5B, ARL6IP1, ARL6IP5, ARPC2, ARRDC3, ASPN, ATF3, ATF4, ATG101, ATP1A1, ATP1B3, ATP6V0E1, ATRAID, AXIN2, AXL, B2M, B4GALT1, BAG3, BASP1, BAZ1A, BBLN, BEX3, BHLHE40, BICC1, BIN1, BIRC3, BMERB1, BRI3, BSG, BST2, BTG1, BTG2, BTG3, C11orf96, C15orf61, C1QTNF2, C1QTNF3, C1R, C1S, C1orf198, C1orf21, C3, CADM3, CALD1, CALU, CAPN2, CAV1, CAV2, CAVIN3, CCDC80, CCL19, CCL2, CCN1, CCN5, CCND1, CD109, CD151, CD248, CD276, CD34, CD44, CD55, CD59, CD70, CD74, CD81, CD9, CD99, CDC42EP4, CDH11, CDKN1A, CEBPB, CEBPD, CERCAM, CES1, CFD, CFH, CHD1, CHD9, CHIC2, CHID1, CHMP4B, CHORDC1, CHRDL1, CILP, CKB, CKS2, CLEC2A, CLEC2B, CLIC1, CLIC4, CLTB, CLU, CNN2, CNN3, COCH, COL11A1, COL12A1, COL15A1, COL18A1, COL1A1, COL1A2, COL3A1, COL4A2, COL5A1, COL5A2, COL6A1, COL6A2, COL6A3, COLEC12, COMP, COPZ2, CORIN, COX6C, COX7A1, CPE, CPQ, CRABP2, CREB5, CREM, CRIP1, CRISPLD2, CRYAB, CSF1, CSNK1A1, CSRNP1, CST3, CSTB, CTHRC1, CTSB, CTSD, CTSF, CTSK, CTSL, CXCL1, CXCL12, CXCL14, CXCL2, CXCL3, CXXC5, CYB5R3, CYBRD1, CYCS, CYGB, CYP1B1, CYP26B1, DAB2, DBN1, DCLK1, DCN, DDAH2, DDIT4, DDOST, DDX21, DDX3X, DDX5, DIO2, DIRAS3, DKK2, DKK3, DNAJA1, DNAJB1, DNAJB6, DNAJB9, DPEP1, DPP7, DPT, DPYSL2, DR1, DUSP1, EBF1, ECM1, EDNRA, EFEMP1, EFEMP2, EFNA5, EGR1, EID1, EIF1, EIF1B, EIF3A, EIF4A1, EIF4A3, EIF4E, EIF5, ELANE, ELN, ELOC, EMID1, EMP1, EMP2, EMX2, ENHO, EPHX1, ERF, ERRFI1, ESYT2, EZR, F10, F13A1, F2R, FAM180B, FAM3C, FAU, FBLN1, FBLN2, FBLN5, FBN1, FCGRT, FEZ1, FGF7, FGFR1, FGFR1OP2, FGL2, FHL1, FIBIN, FILIP1L, FKBP10, FKBP4, FKBP9, FMOD, FN1, FOS, FOSB, FOSL1, FOSL2, FSTL1, FTH1, FUCA2, FXYD5, G3BP1, GADD45A, GADD45B, GAPDH, GAS1, GAS6, GEM, GGT5, GJA1, GLDN, GLUL, GNAQ, GNG11, GNL3, GPC3, GPM6B, GPNMB, GPRC5A, GPX3, GPX4, GREM2, GRN, GRPEL1, GSN, GSPT1, GSTP1, GTF2H5, GUSB, GYPC, H2AZ1, H3-3A, HAS2, HBA2, HBB, HBP1, HERPUD1, HES1, HES4, HEXA, HEXB, HLA-A, HLA-B, HLA-C, HLA-E, HMGA1, HMGN1, HMGN2, HMGN3, HNRNPA0, HNRNPA1, HNRNPA2B1, HNRNPAB, HNRNPC, HNRNPH1, HNRNPH3, HNRNPU, HSD3B7, HSP90AB1, HSPA1A, HSPA1B, HSPA8, HSPB1, HSPB2, HSPB3, HSPD1, HSPE1, HSPG2, HSPH1, HTRA1, HTRA3, ICAM1, ID1, ID2, ID3, ID4, IER2, IER3, IFI16, IFI27L2, IFITM1, IFITM3, IGFBP4, IGFBP5, IGFBP6, IGFBP7, IL32, IL6, INSIG1, IRF1, IRF2BP2, IRF2BPL, ISLR, ITGB1, ITGB5, ITGBL1, ITIH5, ITM2A, ITM2C, JAM2, JMJD6, JTB, JUN, JUNB, KAZALD1, KCTD12, KDELR2, KDELR3, KDM6B, KLF10, KLF5, KLF6, KLF9, KLHL21, KPNA2, LACTB, LAMA4, LAMB2, LAMC1, LAMC3, LAMP1, LDHA, LEPR, LEPROT, LGALS1, LGALS3BP, LITAF, LMO4, LOX, LOXL1, LRP1, LRP10, LRPAP1, LRRC17, LRRFIP1, LTBP1, LTBP4, LUM, LY6E, MAF, MAFB, MAFF, MAFG, MAMDC2, MAN1A1, MAP1B, MAP1LC3A, MAP1LC3B, MAP2K3, MAP3K8, MARCKS, MARCKSL1, MAT2A, MATN2, MATN4, MCOLN3, MDK, MEDAG, MEF2A, MEIS2, MEOX2, MFAP2, MFAP4, MFAP5, MFGE8, MGAT1, MGP, MGST1, MGST3, MICOS10, MMP14, MMP2, MMP23B, MRC2, MRPS6, MT-CO3, MT1A, MT1E, MT2A, MXRA5, MXRA8, MYADM, MYC, MYDGF, MYLIP, NAA50, NAMPT, NAP1L1, NBL1, NBPF10, NCOA7, NDN, NECTIN2, NENF, NFE2L2, NFIB, NFIL3, NFKB1, NFKBIA, NFKBIZ, NINJ1, NKD2, NME4, NNMT, NOP16, NOVA1, NPC2, NPM1, NPTX2, NR4A1, NR4A2, NRN1, NRP1, NTRK2, NUCB1, NUCB2, NUCLEOLIN, NUDT4, NUPR1, NXT1, OAZ1, ODF2L, OGN, OLFML3, OMD, OS9, OSR2, P4HB, PABPC1, PALLD, PALM, PAM, PCOLCE, PCSK1N, PDGFRA, PDGFRB, PDGFRL, PDIA3, PDK4, PDLIM4, PEA15, PERP, PFDN2, PFN2, PGRMC1, PHLDA1, PHLDA2, PHLDA3, PHPT1, PI16, PIGT, PIM1, PIM3, PLAC9, PLAUR, PLD3, PLEKHA3, PLEKHA4, PLEKHH2, PLIN2, PLP2, PLPP1, PLPP3, PLPP5, PLSCR1, PLTP, PLXDC2, PMAIP1, PMEPA1, PNRC1, PODN, POLR1F, POLR2L, POSTN, PPIB, PPIC, PPL, PPP1R14A, PPP1R15A, PPP1R15B, PPP1R18, PPP2CA, PRCP, PRDX4, PRELP, PROCR, PROS1, PRRX1, PRRX2, PRSS23, PRXL2C, PSAP, PSMB9, PSME1, PSME2, PTBP2, PTEN, PTGDS, PTGES, PTGFR, PTGS2, PTK7, PTMS, PTN, PTP4A1, PTPRS, PXDC1, QPCT, QSOX1, RAB21, RAB31, RAB32, RABAC1, RAMP2, RAN, RAP1B, RARRES2, RASD1, RASSF5, RBBP6, RBM39, RBM8A, RCN3, RECK, REL, REXO2, RGCC, RGS16, RGS2, RGS3, RIPK2, RND3, RNF24, RNH1, RPL36AL, RPS4Y1, RRAGC, RRBP1, RSL1D1, RUNX1, S100A10, S100A11, S100A13, S100A16, S100A4, S100A6, SAMD4A, SASH1, SAT1, SCARA5, SCML1, SDC2, SDCBP, SELENOK, SEMA3C, SEPTIN11, SERBP1, SERF2, SERPINF1, SERPING1, SERPINH1, SERTAD1, SFPQ, SFRP1, SFRP2, SGCA, SH3BGRL3, SH3GL1, SLC25A5, SLC29A1, SLC2A3, SLC39A14, SLC3A2, SLIT3, SLPI, SMOC2, SNAI1, SNRPB, SOCS3, SOD2, SOD3, SOX4, SPAG9, SPARC, SPARCL1, SPATS2L, SPEN, SPON2, SPRY1, SPSB1, SPTSSA, SQSTM1, SRPX, SRSF2, SRSF5, SSPN, SSR4, STK17A, STMN1, SUB1, SVEP1, SVIL, TAGLN, TAX1BP3, TBX15, TCF4, TCN2, TCP1, TENT5A, TFPI, TGFBI, TGFBR3, TGIF1, THBS1, THBS2, THBS3, THY1, TIMP1, TIMP2, TIMP3, TLE5, TMED10, TMED3, TMED5, TMEM100, TMEM119, TMEM176A, TMEM176B, TMEM258, TMEM70, TNFAIP2, TNFAIP3, TNFAIP6, TNFRSF12A, TNFSF13B, TNN, TNXB, TOB1, TOB2, TOP1, TPI1, TPM1, TPM2, TPM4, TPPP3, TPT1, TRIP10, TRPS1, TSC22D1, TSC22D3, TSPAN4, TSPAN8, TSPO, TTC3, TUBA1A, TUBB2A, TUBB4B, TWIST1, TXN, TXNIP, TYMP, U2AF1, UAP1, UBC, UBE2D1, UBE2D3, UBE2N, UBE2S, UGCG, UGDH, UQCRH, VASN, VAT1, VCAM1, VGLL3, VKORC1, VMP1, VSIR, WDR74, WIF1, WIPF1, WTAP, WWTR1, XBP1, XG, YAF2, YAP1, YBX3, YWHAE, YWHAG, ZBTB20, ZC3H12A, ZEB2, ZFAND5, ZFP36, ZFP36L1, ZFP36L2, ZNF331, ZNF703
Column: 42003_2020_922_MOESM5_ESM.xlsx-Hoja1-Unnamed_7
Caption: the differential expression of a subset of genes (Supplementary Fig. 4a and Supplementary Data **3**)  Supplementary Data 3

Genes (849): A1BG, A4GALT, ABCA8, ABHD14A, ABI2, ABI3BP, ABL2, ACADVL, ACTG1, ACVRL1, ADAM33, ADD3, ADGRA2, ADH1B, ADI1, ADM, AEBP1, AGTR1, AHNAK, AIDA, AK3, AKAP9, AKR1A1, AKR1B1, AKR1C1, AKR1C3, AKR7A2, AMD1, ANAPC11, ANG, ANGPTL1, ANGPTL2, ANGPTL5, ANK2, ANPEP, ANTXR1, ANXA2, ANXA4, ANXA5, ANXA7, AOPEP, AP3S1, APCDD1, APLP2, APOC1, APOD, APOE, APP, AQP1, ARF4, ARGLU1, ARID5B, ARL2, ARL2BP, ARL3, ARL5A, ARL6IP5, ARMCX1, ARRDC3, ASAH1, ASPH, ASPN, ATF3, ATP6AP2, ATP6V0E1, ATRAID, AXIN2, AXL, B4GALT1, BAD, BAG3, BASP1, BCL3, BEX3, BGN, BICC1, BIN1, BMERB1, BRI3, BRK1, BSG, BTG3, C11orf96, C12orf57, C15orf61, C1QTNF2, C1QTNF3, C1R, C1S, C1orf122, C1orf198, C1orf21, C3, CACYBP, CADM3, CALD1, CALR, CALU, CANX, CAPN2, CAV1, CAVIN1, CAVIN3, CCDC80, CCL19, CCL2, CCN1, CCN2, CCN5, CCND1, CCNG2, CCNI, CCNL1, CD151, CD248, CD276, CD34, CD44, CD47, CD55, CD59, CD63, CD70, CD81, CD9, CD99, CDC42EP4, CDH11, CEBPB, CEBPD, CELF2, CERCAM, CES1, CFD, CFH, CHD9, CHID1, CHMP2B, CHPT1, CHRDL1, CILP, CIRBP, CKAP4, CKB, CKS1B, CLEC11A, CLIC4, CLTB, CLU, CNN3, COCH, COL11A1, COL12A1, COL14A1, COL15A1, COL16A1, COL18A1, COL1A1, COL1A2, COL3A1, COL4A2, COL5A1, COL5A2, COL6A1, COL6A2, COL6A3, COLEC12, COMP, COMT, COPS8, COPZ2, CORIN, COX6C, COX7A1, CPE, CPQ, CRABP2, CREB3L1, CRYAB, CSF1, CSNK1E, CSRNP1, CST3, CTHRC1, CTNNB1, CTSB, CTSD, CTSF, CTSK, CTSL, CTTN, CXCL1, CXCL12, CXCL14, CXCL2, CXCL3, CXXC5, CYB5A, CYB5R3, CYBRD1, CYGB, CYP1B1, CYP26B1, CZIB, DAB2, DAD1, DBN1, DCLK1, DCN, DCTN3, DDAH2, DDOST, DDR2, DDX5, DECR1, DHRS7, DIO2, DIRAS3, DKK2, DKK3, DLC1, DNAJA1, DNAJB1, DPEP1, DPP7, DPT, DPYSL2, DUSP1, DUT, EBF1, ECM1, ECM2, EDNRA, EEF2, EFEMP1, EFEMP2, EFNA5, EGR1, EID1, EIF1B, EIF4A3, EIF4H, EIF5, ELANE, ELN, EMID1, EMP1, EMP2, EMP3, EMX2, ENHO, EPHX1, ERH, ERRFI1, ESD, F10, F13A1, F2R, FAM114A1, FAM180B, FAM204A, FAM3C, FBLN1, FBLN2, FBLN5, FBN1, FCGRT, FERMT2, FGF7, FGFR1, FGL2, FHL1, FIBIN, FILIP1L, FIS1, FKBP10, FKBP2, FKBP7, FKBP9, FMOD, FN1, FNDC3B, FOS, FOSB, FSCN1, FSTL1, FTL, FUCA2, FXYD1, GADD45A, GADD45B, GAS1, GAS6, GCSH, GEM, GFRA1, GGT5, GJA1, GLDN, GLG1, GLT8D2, GLUD1, GLUL, GNAQ, GNG11, GNG12, GOLIM4, GPAA1, GPC3, GPM6B, GPNMB, GPX3, GPX4, GPX8, GREM2, GRN, GSN, GSTM3, GSTP1, GTF2I, GUSB, GYPC, H1-0, H3-3A, HAS2, HCFC1R1, HDAC2, HDLBP, HEBP1, HES1, HEXA, HEXB, HM13, HMGB1, HMGN1, HMGN2, HMGN3, HP1BP3, HSBP1, HSD3B7, HSP90AB1, HSP90B1, HSPA1A, HSPA1B, HSPA5, HSPB1, HSPB2, HSPG2, HSPH1, HTRA1, HTRA3, ICAM1, ID1, ID3, IER2, IER3, IFI16, IFI27L2, IFI6, IFITM3, IFNGR2, IFRD1, IGF1, IGFBP3, IGFBP4, IGFBP5, IGFBP6, IGFBP7, IL11RA, IL6ST, IMPDH2, IRF1, ISCU, ISLR, ITGAV, ITGB1, ITGB1BP1, ITGB5, ITGBL1, ITIH5, ITM2B, ITM2C, JAM2, JMJD1C, JTB, JUN, JUNB, JUND, KCTD12, KDELR1, KDELR2, KDELR3, KHDRBS1, KIAA0930, KLF10, KLF2, KLF4, KLF9, KRTCAP2, LAMA4, LAMB2, LAMC1, LAMC3, LAMP1, LAMP2, LAMTOR1, LAPTM4A, LEPR, LEPROT, LGALS1, LGALS3, LGALS3BP, LHFPL6, LIMA1, LMAN1, LMNA, LMO4, LOX, LOXL1, LPAR1, LRP1, LRP10, LRPAP1, LRRC17, LRRN4CL, LTBP1, LTBP3, LTBP4, LUM, LY6E, MAF, MAFB, MAGED2, MAMDC2, MAN1A1, MAP1A, MAP1B, MAP1LC3A, MAP4, MARCKS, MATN2, MATN4, MCOLN3, MDK, MEDAG, MEF2A, MEIS2, MEOX2, MFAP2, MFAP4, MFAP5, MFGE8, MGAT1, MGP, MGST1, MGST3, MICOS10, MITF, MMP14, MMP2, MMP23B, MORF4L1, MORF4L2, MPG, MPZL1, MRC2, MRPS6, MT-CYB, MT-ND2, MT-ND4L, MT1E, MT1M, MT2A, MTCH1, MTDH, MXRA5, MXRA8, MYADM, MYC, MYDGF, MYLIP, NBL1, NBPF10, NCOR1, NDFIP1, NDN, NDUFA11, NDUFA13, NDUFC2, NDUFS4, NEGR1, NENF, NFIA, NFIB, NFIC, NFIL3, NFIX, NFKBIA, NFKBIZ, NKD2, NME3, NME4, NNMT, NOTCH2, NOVA1, NPC2, NR4A1, NR4A2, NRN1, NRP1, NSD3, NTAN1, NTRK2, NUCB1, NUCB2, NUCKS1, NUPR1, OAT, ODF2L, OGN, OLFML3, OMD, OS9, OSR2, OSTC, P4HB, PALLD, PALM, PAM, PBX1, PCOLCE, PCSK1N, PDAP1, PDCD6, PDGFRA, PDGFRB, PDGFRL, PDIA3, PDIA4, PDIA6, PDK4, PDLIM2, PDLIM4, PDS5B, PEBP1, PFN2, PGRMC1, PGRMC2, PHACTR2, PHLDA1, PHLDA3, PHPT1, PI16, PIGT, PIM1, PLAC9, PLAGL1, PLD3, PLEC, PLEKHH2, PLIN2, PLIN3, PLPP1, PLPP3, PLPP5, PLSCR1, PLSCR4, PLTP, PMEPA1, PMP22, PNISR, PNKD, PNRC1, PODN, POLR2L, POSTN, PPIB, PPIC, PPL, PPP1CC, PPP1R14A, PPP1R15A, PPP1R15B, PPP2R1A, PRCP, PRDX2, PRDX3, PRDX4, PRDX5, PRELP, PRKAR1A, PRNP, PROCR, PROS1, PRRX1, PRRX2, PRSS23, PRXL2C, PSAP, PSMA1, PSMB1, PSMB5, PSME2, PTBP2, PTEN, PTGDS, PTGES, PTGFR, PTGS2, PTK7, PTMS, PTN, PTOV1, PTPRS, PXDC1, QPCT, QSOX1, RAB18, RAB1A, RAB2A, RAB31, RAB32, RAB34, RABAC1, RARRES2, RASD1, RBFOX2, RBMS1, RBPJ, RCN1, RCN2, RCN3, RECK, REEP3, REEP5, RER1, REV3L, REXO2, RGCC, RGS16, RGS2, RGS3, RHOA, RHOC, RND3, RNF187, RNF24, RNH1, ROMO1, RPN1, RPS27L, RRBP1, RTL8C, RTN4, RUNX1T1, S100A10, S100A11, S100A13, S100A16, S100A6, SAMD4A, SAV1, SBDS, SCARA5, SCPEP1, SDC2, SDF4, SDHD, SEC31A, SEC61B, SEC61G, SEC62, SEC63, SELENOM, SELENOP, SELENOS, SEMA3C, SEPTIN11, SERF2, SERPINE2, SERPINF1, SERPING1, SERPINH1, SERTAD1, SETD5, SFRP1, SFRP2, SGCA, SH3BP5, SH3D19, SH3GL1, SH3PXD2A, SLC29A1, SLC39A1, SLC39A14, SLC39A7, SLC44A1, SLC66A3, SLIT3, SLPI, SMARCE1, SMOC2, SNAI2, SNX3, SNX7, SOCS3, SOD2, SOD3, SOX4, SPARC, SPARCL1, SPATS2L, SPCS2, SPG21, SPON2, SPRY1, SPSB1, SPTBN1, SQSTM1, SRI, SRM, SRP14, SRP9, SRPX, SRSF11, SSPN, SSR2, SSR4, STAT3, STMN1, STMP1, SUMO3, SUN2, SURF4, SVEP1, SVIL, TACC1, TAX1BP3, TBL1XR1, TBX15, TCEAL8, TCEAL9, TCF4, TCF7L2, TCN2, TEAD1, TENT5A, TFPI, TGFBR3, THBS1, THBS2, THBS3, THY1, TIMM13, TIMP1, TIMP2, TIMP3, TLE5, TM9SF3, TMBIM1, TMCO1, TMED10, TMED2, TMED3, TMED4, TMED9, TMEM109, TMEM119, TMEM14A, TMEM14C, TMEM165, TMEM176A, TMEM176B, TMEM179B, TMEM205, TMEM230, TMEM258, TMEM43, TMEM59, TMEM98, TMT1A, TNFAIP2, TNFAIP3, TNFAIP6, TNFRSF12A, TNN, TNRC6B, TNXB, TPBG, TPM1, TPPP3, TPST1, TRAM1, TRIM47, TRIP10, TRPS1, TSC22D3, TSPAN4, TSPAN8, TSPO, TTC3, TUBA1A, TUBB, TUBB2A, TUBB6, TWIST1, TWSG1, TXN, TXNDC15, TYMP, UAP1, UBC, UBE2E3, UBL3, UBXN4, UGCG, UGDH, UGP2, VAMP5, VASN, VAT1, VCAN, VGLL3, VGLL4, VIM, VKORC1, VMP1, VSIR, WASF2, WDR83OS, WIF1, WTAP, WWTR1, XBP1, XG, YAP1, YIF1A, YIPF3, YWHAG, YWHAQ, ZBTB20, ZEB2, ZFAND5, ZFP36, ZFP36L1, ZFP36L2, ZFYVE21, ZNF428, ZNHIT1
Column: 42003_2020_922_MOESM4_ESM.xlsx-Hoja1-Unnamed_7
Caption: upon aging34–36, we only used the expression profiles of the fibroblasts from young samples (179**2**)  Supplementary Data 2

Genes (20): APCDD1, APOE, ASPN, CCL19, CCN5, COL18A1, CTHRC1, CXCL2, CXCL3, EFEMP1, GPC3, ID1, MFAP5, POSTN, PTGDS, SFRP1, SLPI, TNN, TSPAN8, WIF1
Column: 42003_2020_Article_922.nxml--Gene
Caption: markers for each subpopulation according to their expression in the specific cell clusters (Table **1**)  Representative marker genes of each fibroblast subpopulationWISP2SLPICTHRC1MFAP5TSPAN8CCL19APOECXCL2CXCL3EFEMP1APCDD1ID1WIF1COL18A1PTGDSASPNPOSTNGPC3TNNSFRP1

Paper: PMC7181753 (part 2 of 2)
